Paper: PMC9750879
Source: Rummagene, which extracts columns of genes from supplementary tables. Genes are given as human symbols even where the study used another organism, and not in the table's order.

Column: 41434_2022_316_MOESM1_ESM.docx-0-Antibody
Caption: then with secondary antibodies for 30 min (Alexa Fluor, Thermo Fisher Scientific). See Table **S1**  Supplementary information
Genes (6): FOXG1, NANOG, NES, PAX6, POU5F1, TUBB3

Column: 41434_2022_316_MOESM1_ESM.docx-2-Target
Caption: then with secondary antibodies for 30 min (Alexa Fluor, Thermo Fisher Scientific). See Table **S1**  Supplementary information
Genes (17): ACTB, AFP, APP, DNMT3B, GATA2, GATA4, GRIN1, KDR, MBNL1, MBNL2, NANOG, PAX6, PECAM1, POU5F1, SORBS1, TERT, TUBB3
